Paper: PMC10883236
Source: Rummagene, which extracts columns of genes from supplementary tables. Genes are given as human symbols even where the study used another organism, and not in the table's order.

Column: CTM2-14-e1597-s002.docx-1-Gene_set_1
Genes (180): LILRB2, CSF3R, PLXDC2, C3, MUC5B, APBB1IP, SP140, ALAS2, C1QB, CLEC4E, FCGR3A, MUC6, SPN, MS4A6A, RIPOR2, MYO1F, ONECUT2, SOX2, DOCK8, FGL2, IKZF1, PECAM1, SERPINB3, IFI44L, TNFSF14, REG4, PADI1, FOSB, JCHAIN, LILRB3, SPP1, CCR1, CAVIN2, IL16, GBP4, LILRB1, SPOCK2, TMEM176A, FMNL1, ITLN1, CD2, DUSP1, NCOR2, A2M, GBP5, FCN1, TSC22D3, SLPI, PSCA, PLEK, CD93, BIN2, WAS, MRC1, NCF4, INPP5D, CD37, LAPTM5, ARHGAP9, PIGR, TAGAP, MARCHF1, SLA, CXCL17, HCLS1, NCKAP1L, COL10A1, CLEC2B, FGR, FYB1, CD52, CXCR2, MYH11, HBA1, S100A2, IGSF6, KRT6A, HBB, HLA-DQA1, LY6D, AIF1, SERPINB5, CD163, PRKCB, TRAF3IP3, CD14, IL10RA, SACK1A, RGS1, ARHGAP25, TMEM176B, APOC1, SPARCL1, LEFTY1, LSP1, KCNJ15, S100A9, COL11A1, NCF2, SFRP4, PLCB2, ARHGAP30, LCP1, PRSS3, PPBP, BCL2A1, MNDA, LST1, CXCL14, JAML, RASSF2, PF4, FPR1, GPR65, RUNX3, SFRP2, GMFG, SELL, HCK, ITGB2, MSR1, EVI2A, CLEC7A, WFDC2, HBA2, IFITM2, CYTH4, CD84, LCP2, CFI, EVI2B, MT1G, DEFB1, IL7R, CCL3, SLC11A1, TYROBP, KRT17, MS4A1, CD53, PTPRC, LAIR1, HLA-DRA, CCL5, P2RY13, S100A12, S100A8, VNN2, RGS2, HEMGN, HLA-DPB1, SPINK4, TM4SF4, CD86, C1QA, VSIG4, FLT1, GIMAP7, ITGAX, DDX43, SPON1, CP, ASPN, HLA-DPA1, ITGAL, ARHGDIB, FCGR3B, ADH1C, TREM1, FCER1G, SST, MS4A7, TUBB1, HLA-DQB1, FCGR2A, MUC4, GIMAP4, ALOX5AP, CYBB, F13A1

Column: CTM2-14-e1597-s002.docx-1-Gene_set_2
Genes (14): KLK6, RPS4Y1, EIF1AY, USP9Y, DDX3Y, CDKN2A, SLC28A2, HPN, ALDH3A1, KLK7, KRT13, ANKRD1, SULT1C2, HLA-DRB5

Column: CTM2-14-e1597-s002.docx-1-Gene_set_3
Genes (254): RFLNB, RASD1, ABCA9, PRRX1, FBLN1, UCHL1, PCOLCE, FAP, ADAMTS12, EFEMP1, APOD, PTGDS, TIMP1, MMP11, DYSF, BASP1, ANPEP, TWIST1, BDKRB1, PREX1, DIO2, MMP2, RAB34, C1S, SRGN, FBN1, MYLK, NRG1, PLA2G2A, PLAC9, LOXL2, SDC2, CLEC11A, NNMT, MAP1A, ADAMTS4, PAMR1, NEFM, ITGB3, CDH2, IL33, MMP1, DDR2, DUOX2, PTGS2, PLXDC1, BICC1, TNC, COL5A3, PIEZO2, ITGA1, MYL9, FGF7, ADAMTS5, GREM1, SLC6A15, COL5A1, LGALS1, BCAT1, GPNMB, TCF4, TGFBI, HGF, SERPING1, SPOCD1, CFH, COL6A2, SSC5D, IGFBP3, ELN, ZEB2, MGP, ITGA7, TNS1, TMEM158, IGFBP5, GYPC, LMOD1, FSTL1, AEBP1, SERPINE2, ZMAT1, CHST2, FAM20A, RFTN1, SCG2, CPE, INHBA, COL3A1, SUSD2, NID1, HYCC1, COX7A1, TMEM132B, ANGPTL4, COL6A3, TFPI2, DCN, COL4A2, CD248, LUM, COL4A1, SRPX, BDKRB2, ITGBL1, COL5A2, COL8A1, ARHGAP22, KLF7, COL6A1, MRC2, SIRPA, FN1, THBS2, PXDN, SERPINB2, C1R, DCBLD2, APOE, HEG1, POU2F2, CCL2, COL12A1, TIMP3, CST4, AKT3, FLRT2, MEF2C, TMEM47, SEMA5A, EDIL3, SFRP1, TBX3, SERPINE1, SLC2A3, MXRA8, PAPPA, PLIN2, HAS1, HSPB6, SULF1, COL7A1, STC1, VCAN, COL1A2, C7, AKR1C1, CELF2, MEDAG, SPON2, ABCA6, SPARC, PTGES, GJA1, CSF3, THY1, RGS4, ADM, CEACAM5, RUNX1T1, AQP1, COL15A1, BNC2, CDH11, SLITRK4, SGIP1, NTM, EBF1, ACTA2, IL11, TCIM, IGFBP7, BGN, PRG4, AREG, LAMA4, MAFB, SYNE1, ENG, C11orf96, KCNMA1, PLCB1, LOX, COL14A1, ITGA11, PDZRN3, PDE3A, WIPF1, NOVA1, EMILIN1, PALM2AKAP2, GNG11, PLXNC1, SETBP1, COL1A1, SCN9A, SLC22A17, PDGFRA, MUCL3, MAF, POSTN, SERPINF1, PTGIR, ZFHX4, SLIT2, VCAM1, IRAG1, DZIP1, FKBP10, TAGLN, IL6, C14orf132, NPTX1, CXCL12, MMP3, LTBP2, LRRK2, CXCL6, ABCA8, CLMP, NDN, CCDC80, PDGFRB, VIM, MFAP5, MPDZ, ABI3BP, PLAT, ISLR, MT2A, GFPT2, G0S2, WNT5A, EREG, ZEB1, CACNA1A, SPOCK1, EDNRA, CST2, SNED1, CLDN11, SCUBE3, LRRC32, PTX3, CAV1, CHI3L1, SLC14A1, DSEL, PTGIS, TBX2, IL1B, NR2F1, CDH13, MAP1B

Column: CTM2-14-e1597-s002.docx-1-Gene_set_4
Genes (34): CTRB1, OLFM4, PNLIP, CFTR, PGC, SPINK1, REG3G, CPB1, GCG, INS, CD70, CTRC, PRSS1, NTRK2, CLPS, CELA2A, GP2, CPA2, REG3A, PLA2G1B, CTRB2, MSMB, CELA2B, CEL, BPIFB1, TTN, PNLIPRP2, PNLIPRP1, PRSS2, CPA1, VSIG1, REG1B, SYCN, REG1A
